Paper: PMC2699880
Gene lists read by software from the paper's tables and supplementary files (Rummagene). Names were converted to human gene symbols, whatever the organism studied; row order is not kept.

Column: zdb1690.nxml--Region
Caption: evidence for disease association of SNPs from CDKAL1, CDKN2A/CDKN2B, and KCNQ1 (Fig. 2 and **Table 1**)  Type 2 diabetes susceptibility loci identified or tested for replication in the current Japanese studyP trend‡CDKAL1CDKN2A/BKCNQ1PEPDNOTCH2-ADAM30THADAPPARGADAMTS9IGF2BP2JAZF1SLC30A8CDC123-CAMK1DHHEXTCF7L2KCNJ11EXT2TSPAN8-LGR5FTO
Genes (14): IGF2BP2, PPARG, EXT2, JAZF1, KCNJ11, FTO, KCNQ1, THADA, SLC30A8, HHEX, TCF7L2, CDKAL1, ADAMTS9, PEPD
